Paper: PMC2749018
Gene lists read by software from the paper's tables and supplementary files (Rummagene). Names were converted to human gene symbols, whatever the organism studied; row order is not kept.

Column: 1747-1028-4-18.nxml--Closest_mammalian_ortholog
Caption: Concomitantly with exit from G**1**  Protein-modifying enzymes and their targets at the Saccharomyces cerevisiae bud neckNDR2PLK2MST1CDK1Cyclin B2LATS1LKB1BRSK1CKIδBRSK2MARK4MATS1MOB1ACyclin A/BCDK5PRK2CHK2WEE1CKIγPHACTR4B55β2PP1PP2ACαPP2ACβB56δ1PR65αFBXL20JBP1PIAS2PIAS4-none-SUMO-1
Genes (18): BRSK1 BRSK2 CDK1 CDK5 CHEK2 FBXL20 LATS1 MARK4 MOB1A MST1 PHACTR4 PIAS2 PKN2 PLK2 PRMT5 STK11 STK38L WEE1
